Paper: PMC3339278
Gene lists read by software from the paper's tables and supplementary files (Rummagene). Names were converted to human gene symbols, whatever the organism studied; row order is not kept.

Column: v1.xml-Table_1-Gene_symbol
Genes (6): OAS1, SCN1A, ERAP2, IRF5, LDLR, HMSD
